Paper: PMC10254726
Source: Rummagene, which extracts columns of genes from supplementary tables. Genes are given as human symbols even where the study used another organism, and not in the table's order.

Column: molecules-28-04279.pdf-0-Cat
Genes (8): C2, C4A, C5, C7, C6, C12orf57, C9, C3
